Gene lists read by software from the paper's tables and supplementary files (Rummagene). Names were converted to human gene symbols, whatever the organism studied; row order is not kept.

Genes (5): AKT1, TP53, STAT3, NFKB1, CDX2
Column: ol-06-04-1133.nxml--Unnamed_1; ol-06-04-1133.nxml--Genes_that_are_targeted_by_hsa-miR-125b
Caption: Using hsa-miR-125b as an example, **Table II**  Regulatory associations between hsa-miR-125b and genesGlobal networkTP53CDKN2AERBB2AKT1STAT3BBC3E2F3ERBB3GLI1IGF2VDRABCC4ATXN1BMF

Genes (11): ERBB3, STAT3, VDR, GLI1, E2F3, CDKN2A, BBC3, AKT1, TP53, IGF2, ERBB2
Column: ol-06-04-1133.nxml--Unnamed_5
Caption: Using hsa-miR-125b as an example, **Table II**  Regulatory associations between hsa-miR-125b and genesGlobal networkTP53CDKN2AERBB2AKT1STAT3BBC3E2F3ERBB3GLI1IGF2VDRABCC4ATXN1BMF

Genes (14): STAT3, BMF, ATXN1, E2F3, ERBB2, IGF2, BBC3, CDKN2A, AKT1, TP53, GLI1, VDR, ABCC4, ERBB3
Column: ol-06-04-1133.nxml--Unnamed_6
Caption: Using hsa-miR-125b as an example, **Table II**  Regulatory associations between hsa-miR-125b and genesGlobal networkTP53CDKN2AERBB2AKT1STAT3BBC3E2F3ERBB3GLI1IGF2VDRABCC4ATXN1BMF

Paper: PMC3796390
